Paper: PMC12483517
Source: Rummagene, which extracts columns of genes from supplementary tables. Genes are given as human symbols even where the study used another organism, and not in the table's order.

Column: elife-90375-supp3.xlsx-DEPs-Gene
Genes (43): SERPINA10, DNAJA1, AP2M1, AHSG, KNG1, S100A8, ORM1, C5, TTR, FERMT2, RPS10, IGFALS, SHBG, S100A9, AFM, MMP9, MYL9, A1BG, AGT, HP, FBLN5, CPNE2, GC, PON1, SELENOP, CPN2, CFHR2, SERPINE2, PLG, C9, MPO, HMGB1, SERPINF2, APOD, HPR, CAVIN1, APOB, PRTN3, GLUL, TREM2, F7, LMOD1, ANXA2

Column: elife-90375-supp4.xlsx-Intact-specific-Gene
Genes (84): NUBP2, CRABP2, GRN, PROC, GATM, CFHR4, CYB5R2, BAG5, ADPRS, DPP9, PDXDC1, GPSM1, MMS19, IGFBP3, COPG2, CEMIP, PPP1R18, GHDC, APBB1IP, CHMP7, CD63, VPS35L, CD36, OAF, MCCC1, AKAP9, CD151, NDRG3, PPP1R14B, CRLF3, PPBP, ITGBL1, ELANE, SLC4A7, SLC30A9, PLXND1, PBXIP1, CTSG, FCSK, SHTN1, TTC39B, SRM, LIPA, CD46, ABRACL, CRELD2, BAG6, GSTT1, PLBD1, PLAA, GGA1, TIMP3, CPN1, LCAT, WAS, DKK3, COMMD9, CAPN7, C4BPB, VKORC1, EIF1, ALDH1A3, NES, HSPA13, TM9SF2, AAR2, FAT4, IFT25, FAHD1, JPT1, FUCA1, PCOLCE2, COX6B1, MMP1, CYP20A1, CLIC6, OLFML1, GK, FETUB, MMP19, CRKL, SEMA3C, FUOM, CCDC124

Column: elife-90375-supp5.xlsx-Plaque-specific-Gene
Genes (192): PPOX, HSD17B8, BIRC6, HMGN1, PRUNE2, RPL13, SH3GL1, NCKIPSD, MATR3, ADD3, DDOST, MTDH, HRNR, NRIP2, RBM14, CHST3, ARHGAP18, CLIP2, C8orf82, TBC1D1, NT5E, ARVCF, DIP2B, PACSIN2, HDAC2, MTHFD1L, GJA1, PIP4K2A, PELO, FHIP2A, GULP1, DDX46, MOCS1, LRRC59, ZAR1, NISCH, DNAJC10, AP3M1, PNPLA6, CHMP6, PPP1R9B, ADAMTSL4, THSD4, DIS3, ASS1, VPS53, ACADS, SPART, VPS4A, ALMS1, ANKFY1, TRAPPC4, MASP1, STAM, PIP4K2C, AP3B1, WBP2, OXR1, WASF2, RPS2, LARS1, COMMD6, ARPC5L, UFC1, B3GLCT, MT-CO2, PCYT2, DHRS4, ZNF428, PRR5L, SCRN2, TCEA1, HCK, GNAO1, CETN2, ANP32E, RANGAP1, CDH2, ACTR10, KRT7, FRZB, SBDS, H1-0, DNAJB4, SFXN3, HIP1, ELMO1, DRG1, SLC25A5, PPCDC, EIF2AK2, PLCG2, SH3BGRL2, LRRC25, CFAP119, SNRNP70, FAF1, CENPV, DDX19A, H1-5, CDV3, ECE1, ADD1, RAB12, PLSCR4, ISOC2, THOC6, MEAK7, SYNE1, PCCA, PARP4, LARP1, PUF60, RPL35, HOOK3, NMT1, ARL1, MYO18A, NUP93, RAPH1, DTNA, ANP32B, PPP1R21, CCDC47, ACADSB, RPS9, SAP30BP, EXOC8, USP9X, LPGAT1, EHD3, OAS3, TBCD, EXOC7, SRPRA, TMX3, NEDD4, CPSF7, PHYHIP, NOP58, MMP14, NUP214, H1-10, HMGA1, NXN, DLG3, GALT, RPL13A, WDFY1, PLCD3, NEGR1, MNDA, CKMT2, SRP14, OSBPL9, STAT5A, PML, AP3S1, PHB2, BCLAF1, PLCG1, ELMO2, HTATIP2, ECHDC1, CPE, CHID1, ITGA2B, RIMS3, TRIM22, TNS2, GNPDA1, IRAG1, RPL10, SYTL5, ARL2BP, TSPO, CARM1, NDUFS1, FIBIN, MYCBP, JPH2, PSMF1, TARS1, ABCF1, TSLIG3A, RETREG3, CDK5RAP3, SPECC1L, CASP14, EMC1, SOX18, PTGR2

Column: elife-90375-supp6.xlsx-Sheet1-Supplementary_File_6_Unique_and_Common_Proteins_in_Vascular_Smooth_Muscle_Cell-Derived_EVs_and_sEVs
Genes (115): DCTN1, LASP1, ABCC1, KRIT1, EIF3C, YES1, LMAN1, MDH2, RAB6B, RAB6A, VAT1, RPS3, EIF4A1, ETFB, PGRMC2, CALR, DNAJB11, RPL19, NUCLEOLIN, RRBP1, CCT6A, PLAT, PHB2, VPS35, PHGDH, P4HA2, ACTN4, LMNA, PRDX6, FKBP9, DDX3X, TNS1, RPL13, HNRNPA1, SRM, CAP1, TAGLN2, FKBP10, WDR1, APMAP, TXNDC5, PRDX4, LMO7, CCDC80, ALDH18A1, SH3PXD2A, MAP4, YWHAQ, ATP2B3, RPS18, RPS14, ALDOA, SEPTIN7, CPT1A, RUVBL2, PCBP1, UQCRC1, QARS1, ENG, ASPH, PLOD3, LSS, SERPINH1, PSMD2, P3H1, CD151, SPTBN1, ALCAM, SPTAN1, RPL14, CAVIN3, TPI1, PRKCSH, FASN, CFL1, RAB14, ACTR3, PHB1, DLST, TRAP1, ALDH9A1, RPL18, PPIA, RAB10, YWHAG, SFXN1, PDIA4, PDIA6, TAGLN, HYOU1, PLXNB2, IGF2R, FXR1, SEPTIN11, SFXN3, ILK, CCT2, DSP, USP5, EXOC1, PGD, MYL6, EIF3B, YWHAE, FLNB, DPYSL2, PLS3, ZYX, ACAT1, ESYT2, GOT2, RPL7, CALD1, SLC7A5, FLT1

Column: elife-90375-supp6.xlsx-Sheet1-Unnamed_1
Genes (26): EPHA8, LGALS3BP, CNTNAP1, COL12A1, PXDN, THBS2, HLA-A, TTYH3, RPS4X, EDIL3, IGSF8, H2AC20, PTGFRN, HNRNPC, SCAMP3, MYH7B, PRDX2, PLSCR3, TUBB1, LLGL1, TGFBI, ITGAV, COL6A2, TUBB3, FBLN1, MYADM

Column: elife-90375-supp6.xlsx-Sheet1-Unnamed_2
Genes (141): KIF5B, H2AJ, PLOD2, ITGA2, RPSA, GAPDH, ENO1, CCT4, HSPA5, AP2A1, CPS1, CTNND1, GNAS, ACTA1, RPS27A, PKM, CTNNB1, BST1, TUBB, P4HB, DYNC1H1, HSPB1, ANXA6, KRT9, RPL3, KRT17, P4HA1, ANPEP, COL6A1, PRKAA1, ICAM1, YWHAZ, CTNNA1, KRT1, COLGALT1, FLNA, NRP1, KPNB1, KRT7, DBNL, GNAI2, ATP5F1A, ANXA2, MYH10, HSPA8, ATP5F1B, VCL, ATP1A3, ACTBL2, TUBA3C, NT5E, GSN, HSP90AA1, UGDH, F5, KRT10, HSPA1B, GLIPR2, ITGA3, PGK1, GANAB, HADHB, COL1A2, CANX, COL1A1, CCT3, EEF2, UBA1, SND1, RPS5, TGM2, TPBG, TUBB6, RPN1, MSN, TFRC, ANXA1, LDHA, CCT7, THBS1, EEF1A1, CD44, TLN1, H4C1, KRT5, HSP90AB1, MYO1C, PDIA3, HSPA9, PLOD1, CDH13, CKAP4, RPS2, GFPT1, KRT2, RNH1, ALB, VCP, PLEC, ATP1A1, ACLY, ACTG1, CCT8, FLNC, COPA, HSPG2, LRP1, MYH9, SLC3A2, DDOST, VIM, PFN1, NCEH1, HSPD1, ANXA5, HBA1, MVP, HSP90B1, CLTC, ENDOD1, KRT18, TUBA4A, COL6A3, ATP2B4, STXBP1, ITGA5, KRT8, MYOF, AHNAK, ESYT1, ACTN1, MFGE8, RPS3A, TUBB4B, TCP1, ITGB1, CYBRD1, FN1, CCT5, KRT6A, ATP2B1

Column: elife-90375-supp7.xlsx-protein_intensity_log2_Mean-Genes
Genes (333): NT5E, UQCRC1, PDCD6IP, ATP1A1, MRC2, HSP90B1, COL6A3, ESYT2, RAB14, GLS, TPI1, KCTD12, GFPT1, TPM3, PLOD1, RPS14, DBNL, TUBB, PALLD, TUBA3C, CD151, LSS, KRT5, CTNNA1, KRT10, EIF3B, CCT4, CLTC, PRKAA1, PHGDH, FLNA, KRT6A, PXDN, ACTN1, ASPH, TGFB1I1, ATP1A3, RPL4, PGK1, ATP5F1B, ILK, HSPA8, PTGFRN, CD81, RPS18, CD44, HSPA5, COPA, ITGB1, GNB1, COL12A1, ANXA1, COL1A1, SLC16A3, SERPINH1, MDH2, TAGLN2, PDIA3, TXNDC5, DDX3X, MOGS, VCP, MYH9, MYH7B, EXOC1, WDR1, HSPB1, KRT7, ACTN4, MVP, PDIA4, ITGAV, HSP90AA1, PRDX1, GSN, LMO7, USP5, TLN1, FLT1, MYOF, F5, SFXN1, RFTN1, NRP1, CYBRD1, SH3PXD2A, PFN1, CPT1A, SLC1A5, KRT18, RPL14, PGD, MTHFD1L, LRP1, ACTR3, LLGL1, QARS1, EHD2, RPL13, HADHB, VCAN, ACADVL, CPS1, TUBB1, LGALS3BP, VIM, PLOD2, YWHAQ, RTN4, YWHAG, RPL18, RAB6B, EIF3E, LMAN1, RPS4X, P4HA1, CALR, ACAT1, TGFBI, KRT17, TTYH3, EVA1B, TGM2, ACTG1, ATP5ME, HSPA9, KPNB1, GNAI2, FKBP10, EDIL3, CTNND1, COLGALT1, HK2, ANXA7, DCTN1, ANXA6, ALCAM, PDIA6, CFL1, PLOD3, GLIPR2, DSP, LOX, RPL3, TAGLN, ANPEP, RAB10, SCAMP3, DNAJB11, GNAS, PSMD2, PLEC, ACTA1, COL1A2, HSPD1, CCT2, CCT5, FASN, SLC3A2, CAP1, ALB, GOT2, MARS1, EPHA2, YWHAZ, PLSCR3, CPNE1, RPL7, ACLY, SEC22B, TUBB2A, ICAM1, HNRNPC, ENO1, STXBP1, KRT9, ACTBL2, PRDX6, CKAP4, VPS35, EEF1A1, CCT3, ENDOD1, HNRNPA1, ANXA5, SPTBN1, KRT2, FBLN1, RPS2, SRM, HK1, ATP2B4, FN1, RPL19, PHB1, SEPTIN11, TUBB4B, MYO1C, ATP13A1, KRT8, HYOU1, DPYSL2, NSDHL, EEF2, ITGA3, KRIT1, MFGE8, THBS1, EIF3C, PCBP1, ETFB, COL6A1, ALDH18A1, CCT8, PHB2, ESYT1, MYL6, SLC2A1, CNTNAP1, BST1, MSN, RAB6A, MYH10, CCT7, UBA1, RPS3, SND1, CCT6A, H2AJ, TRAP1, RPL8, RPS9, P4HB, VAT1, NUCLEOLIN, TUBB6, CANX, CALD1, SFXN3, TNS1, STAT1, CCDC80, RPS5, ATP2B1, THBS2, ABCC1, ANXA2, CDH13, P4HA2, PPIA, TCP1, ALDH9A1, CAVIN3, PRDX4, UGDH, SCAMP2, SEPTIN7, DDOST, GANAB, RNH1, TPBG, AP2A1, SLC7A5, YWHAE, SPTAN1, PRKCSH, HLA-A, LASP1, RPS3A, ZYX, ALDOA, DPYSL3, RUVBL2, ENG, TSPAN3, LMNA, FXR1, GAPDH, MYADM, ATP2B3, TUBA4A, PLS3, LDHA, IGSF8, RPN1, NCEH1, FKBP9, PLXNB2, AHNAK, H2AC20, H4C1, PKM, ATP5F1A, HSPG2, FLNB, COL6A2, ITGA5, RPS27A, MTHFD1, HSPA1B, HSP90AB1, RRBP1, IGF2R, KIF5B, PSMC5, PRDX2, FARSB, TPM2, KRT1, ANXA11, HBA1, ANXA4, TFRC, MAP4, VCL, EPHA8, CAVIN1, CAPN2, TUBB3, DLST, YES1, SHMT2, PLAT, EIF4A1, RPSA, P3H1, DYNC1H1, PGRMC2, APMAP, CTNNB1, EHD1, FLNC, ITGA2
